Gene lists read by software from the paper's tables and supplementary files (Rummagene). Names were converted to human gene symbols, whatever the organism studied; row order is not kept.

Genes (39): ACMSD, CCRL2, CD163, CD74, CDIP1, CLEC12A, CREG2, EGR2, EMP2, FADS1, FDX2, GCH1, LRRC8C, MAGOHB, NABP1, NCK2, NDUFAB1, NDUFB3, NENF, NFKBIB, NHSL2, NUDCD3, OBI1, P3H3, PKMYT1, POLR2F, PTER, RAPGEF1, SH3BP5L, SLC10A3, SLC25A22, SMIM14, SNIP1, TIMP3, TKT, TMEM223, TMOD1, TPST1, TRAF7
Column: mmc2.xlsx-Cluster_0-Unnamed_2
Caption: model profiles in STEM that capture potential distinct patterns of infection response (Figure 6B; **Table S1**)  Table S1. Gene Tables for Clusters 0–9, GO Enrichment, and Select Pathway Genes from STEM Analysis, Related to Figure 6

Genes (67): ADGRG3, AKAP9, AKIRIN2, ARID5A, ARRDC1, BRI3, CALD1, CCDC112, CD109, CDK17, CDK18, COPA, CYP51A1, DCLK1, DCTN3, DNAJC7, ELOA, EMC4, FRY, FSTL1, GATC, GPAT4, IMP4, ITGAX, MDH2, MFN2, MGST3, MKRN2, MREG, MRPL4, MRPS24, MRPS25, MXD1, NCOA1, NIPSNAP3B, NMRK2, NR4A2, NUDT18, PLD6, PMEPA1, PNPT1, PPFIA3, PPP4C, PRPF40B, RIT1, RRAGD, RXYLT1, SAMHD1, SCYL3, SERTAD2, SH3GLB1, SLAIN2, SLC15A4, SLC25A1, SLC40A1, SLC61A1, TFEB, TMEM140, TMEM208, TNFRSF10B, TRAPPC9, TTC7A, TULP4, UBALD2, VWA8, WDR33, WSB2
Column: mmc2.xlsx-Cluster_1-Unnamed_2

Genes (48): ABRAXAS2, ADRA1A, ALDH3B1, BZW2, CAPN5, CASP8AP2, CD22, CORO1C, CTU2, DERL1, FABP3, FBXW5, GANAB, GANC, GARIN5A, GEM, IGSF3, INO80B, LRP11, LRRC42, MAPKAPK5, MAPKBP1, MCM3, MDH1, MGRN1, MOCOS, MYC, NCS1, NDUFB4, NDUFS3, NHP2, NTPCR, PKIG, POLK, PPP2R1A, RAVER1, RGS7BP, RHOH, SRM, SYNGR1, TMEM161A, TMEM184B, TRMT112, TSPAN14, USP12, VSIG10, WBP2, ZDHHC16
Column: mmc2.xlsx-Cluster_2-Unnamed_2

Genes (71): ABHD14B, ABHD4, ACADM, AFF1, ARID2, ARSK, ATP5F1D, BCORL1, BNIP1, CCNB2, CD2BP2, CD69, CKB, COA8, COLEC12, DCK, DDX23, ECD, EIF4EBP1, ERGIC3, FAT3, GALM, H1-2, HCK, HOXA3, IGFBP4, IL15, IL20RB, KARS1, KATNA1, LDLRAD2, LETMD1, LNPEP, LSM1, MAN2B1, MAPKAPK3, MGLL, MRPL12, MYO18A, NCAM1, NES, NKAPL, NOL10, PACSIN2, PAPSS2, PLPBP, PPM1M, PRKCE, RAB1B, RAD52, RAMP1, RAP1A, REL, RLIM, ROMO1, RPS6KA1, SHMT2, SLC25A10, SLC35E4, SLC36A1, TBCD, TBXAS1, TOM1, TTC19, UBA6, UNK, UROS, VCAM1, VPS16, XPA, ZKSCAN5
Column: mmc2.xlsx-Cluster_3-Unnamed_2

Genes (91): AAMP, AK1, ANKZF1, APRT, AQP3, ARAP2, ARPC1A, ASAH1, ATP13A2, BIRC3, C1RL, CCDC137, CCDC167, CCDC32, CDK14, CEP57L1, CLEC5A, COG4, COL1A2, COQ10B, CORO1A, CPNE8, CRCP, DCAF8, DNAJC10, DOK2, ECHDC1, EIF1B, EIF3F, EIF3L, ELOVL1, ENG, EVI2B, FAABTP, FANCI, GNG10, GOLPH3, HCCS, IDH2, IL10RA, ISCU, JKAMP, JMJD8, JUN, KAT2B, KCTD9, LIMD2, LPCAT3, LRRC14, LRRC8D, MCTP1, MEF2C, N4BP2, NDFIP2, NECAP2, NMRK1, NUCB1, NUPR1, P2RX7, PDCD4, PIGB, POLR3C, PPP1R18, PRDM16, PROCA1, PSMB8, PSMC3, PTPN18, RABAC1, RBM27, REXO2, RIPPLY3, SAR1A, SCAP, SLC18A1, SLC35H1, SLC43A3, SNRNP40, SOCS2, STX18, STXBP5, SURF4, SVIL, TAL1, TEX261, TFRC, TM9SF2, TMEM192, TUT1, TXN2, UQCR10
Column: mmc2.xlsx-Cluster_4-Unnamed_2

Genes (86): ALDH1L1, AP1S1, ASH2L, ATP1A3, BAG6, BCL11B, CAV2, CCDC157, CCL2, CD14, CD180, CDK4, CEACAM19, CERS2, CPOX, CYTH3, DCTPP1, DNASE1L1, DPH5, DUSP2, EFNA5, FAM20C, FHOD1, FOXR1, GNGT1, GPR141, GYS1, HIGD1A, HM13, HOXA13, KIF3C, KLHL36, KRTCAP2, LMAN2, LXN, MAP4, MARS2, MCAT, MCMDC2, MEA1, MLX, MPI, MRPS28, MRRF, MYLK4, NDUFB10, NFKB1, PARD3B, PI4K2B, PIGP, PIGS, PITHD1, PLAUR, PLD4, PMS2, PON2, PPM1D, PRELID3A, PTGES, RALGAPA2, RANBP3L, RNASEH1, RNF5, RPP30, SAMM50, SCARB1, SDHD, SH3BP2, SH3GL1, SIVA1, SLC12A4, SLC25A39, SLC35B2, SLC35F5, SLC44A1, SOAT2, TAB1, TLR6, TMEM120A, TRNT1, TSPOAP1, TTYH1, TUBGCP2, TWF2, UBE2J1, UQCC2
Column: mmc2.xlsx-Cluster_5-Unnamed_2

Genes (43): ACOT13, ADAM15, AEBP1, BPNT2, BRK1, BSCL2, CAMSAP2, CEP89, DNAJC19, FAM81A, FERMT3, FMR1NB, GRK5, ID2, INO80D, KDM5A, MARK2, MKI67, MPHOSPH9, MYD88, NDRG1, NDUFB11, NKRF, NOA1, NTF4, PECR, PEX26, PINK1, PRKG2, PTX3, RABEP2, REEP4, RHOBTB2, RHOF, S100A9, SAMD4A, SERAC1, SMAD5, SPARC, TFPI, TUBD1, WDR7, ZMYND11
Column: mmc2.xlsx-Cluster_6-Unnamed_2

Genes (36): ADCY9, AIMP2, AKNA, ANKRD13D, ARMC7, ARMCX5, CAVIN1, CD200R1, CD40, CD44, CSTF1, CTR9, DHX38, DOLPP1, GAB2, IKBKG, IPO8, KLF16, LHX2, MEDAG, NAAA, NDUFAF1, NIBAN3, NLRC5, PLAG1, PPBP, PQBP1, PRRC2A, RPS6KA5, SFMBT2, SORBS1, TICAM2, TNFSF13, TTC13, ZCCHC24, ZDHHC21
Column: mmc2.xlsx-Cluster_7-Unnamed_2

Genes (46): ABCC3, ADAMTS4, ANAPC7, ANKRD2, ANTXR2, AP4M1, ATM, ATP13A1, ATP5F1B, CD5L, CDK2AP2, CHD1L, CHMP6, CIAO2B, CTU1, EDARADD, ENC1, ENPP1, ERAP1, ETFA, ETS2, FANCG, FOXN3, HCFC1R1, HERC2, HEXIM2, HMGXB3, IGSF8, INSIG2, MED24, MRPL54, NFYA, PPP6R3, RABGAP1, RNF144B, RPS6KA4, SLC16A1, SMURF2, STN1, STRN4, THBS2, TMEM185B, UNC50, UROD, WDR91, ZDHHC9
Column: mmc2.xlsx-Cluster_8-Unnamed_2

Genes (12): BAG4, CCDC80, CSE1L, CSGALNACT2, DCBLD2, ERCC3, ITGAL, LTBP1, MBOAT1, NOB1, NUDT9, SOX11
Column: mmc2.xlsx-Cluster_9-Unnamed_2

Genes (20): ADRA1A, HERC2, MAPKAPK5, MGRN1, MYC, MYD88, NDUFS3, NFKB1, PPBP, PPP2R1A, PRELID3A, PTX3, RHOH, RNF144B, S100A9, SCARB1, SMURF2, SOAT2, SORBS1, TMEM161A
Column: mmc2.xlsx-Select_Pathway_Genes-Unnamed_2

Genes (91): AAMP, AK1, ANKZF1, APRT, AQP3, ARAP2, ARPC1A, ASAH1, ATP13A2, BIRC3, C1RL, CCDC137, CCDC167, CCDC32, CDK14, CEP57L1, CLEC5A, COG4, COL1A2, COQ10B, CORO1A, CPNE8, CRCP, DCAF8, DNAJC10, DOK2, ECHDC1, EIF1B, EIF3F, EIF3L, ELOVL1, ENG, EVI2B, FAABTP, FANCI, GNG10, GOLPH3, HCCS, IDH2, IL10RA, ISCU, JKAMP, JMJD8, JUN, KAT2B, KCTD9, LIMD2, LPCAT3, LRRC14, LRRC8D, MCTP1, MEF2C, N4BP2, NDFIP2, NECAP2, NMRK1, NUCB1, NUPR1, P2RX7, PDCD4, PIGB, POLR3C, PPP1R18, PRDM16, PROCA1, PSMB8, PSMC3, PTPN18, RABAC1, RBM27, REXO2, RIPPLY3, SAR1A, SCAP, SLC18A1, SLC35H1, SLC43A3, SNRNP40, SOCS2, STX18, STXBP5, SURF4, SVIL, TAL1, TEX261, TFRC, TM9SF2, TMEM192, TUT1, TXN2, UQCR10
Column: mmc2.xlsx-Cluster_4-Unnamed_2

Paper: PMC4507440
